Paper: PMC10894237 (part 12 of 23)
Gene lists read by software from the paper's tables and supplementary files (Rummagene). Names were converted to human gene symbols, whatever the organism studied; row order is not kept.

Column: 41467_2024_45902_MOESM10_ESM.xlsx-Tab3_GSEA_GMT_Gene_Set-Unnamed_143
Genes (151): GUSB, DPF1, LMO4, BTF3L4, CBR3, HSF4, BMPR2, SUN2, PCTP, ISG20, MRAS, PNRC1, MYOF, PWP1, MVB12B, PKM, SLC25A6, MAPKAPK5, CYB5R3, MET, NEK3, POU2F1, LDLR, H2BC21, EIF1B, REL, DCP2, KDM7A, CFL2, PRICKLE1, GADD45G, CMC2, TDRKH, CD34, ETF1, MAZ, RAB32, CYTH3, EPHA2, EREG, SLC30A7, CEBPE, CSF2RA, TLL2, CIC, EBNA1BP2, SLC25A39, HDAC6, NHLRC4, H4C8, BIRC5, SCARB1, ABCC11, IPO7, RPL4, FNDC9, GSE1, HCRTR2, PKNOX2, DDX39A, CST8, CDH4, LMAN1, PRDX1, G0S2, THRAP3, EFNA5, DMWD, DHRS13, SPDEF, ZWILCH, ISCA1, PHKB, CA2, SIRT1, C9orf78, MCFD2, SRPRB, ST6GAL1, PIK3CD, MATR3, FH, CPN1, ACP3, LXN, MTCL2, PRC1, RNF187, ARL4C, PGM1, PRKCE, USF3, MAP4K3, CHST3, RPS29, H1-10, POU3F1, MKKS, MORF4L2, PKNOX1, SERPINB7, TSC22D2, TPM2, GJA1, AKAP1, ID2, ADAM19, FAM162A, MSX2, ORC6, CCDC106, FRMD6, GFRA2, RPA3, NR1D2, EDN1, BIRC2, ARHGAP19, SEMA3C, EFNB1, ZFR, ARF4, MIA, MARF1, ETV4, BLTP1, NPR2, ITGB4, DLST, GPATCH8, MAN2A2, DEFB127, EMC6, HBQ1, PPP2R3B, SF3A1, SEC14L1, NDRG1, JUN, MADD, SYNM, SEZ6L2, JAKMIP2, SYT12, CPSF4, MRPS2, CDCA7, MAFB, KPNB1, HMMR, RASSF4

Column: 41467_2024_45902_MOESM10_ESM.xlsx-Tab3_GSEA_GMT_Gene_Set-Unnamed_144
Genes (156): RAPGEF1, GTF3A, GRHPR, AK3, LPCAT1, ZNF91, SRD5A1, NRTN, CCNA1, COXFA4L2, HLA-DPA1, PSMB10, HBA2, OPN5, PTK7, HAVCR2, SLC16A3, VANGL2, MTOR, PRKCG, MATCAP2, SH3KBP1, LSM7, BMERB1, SLC7A6, FHIP2B, LDHC, MRPL55, HDAC1, UBR7, BUB1B, PRKDC, ZDHHC14, RHPN1, MATK, PRG4, OCEL1, PPAT, PALMD, MXD1, XRN1, PLK1, SLC18A3, ZNF395, RDH11, ST6GAL1, MAP4K4, KIF11, CCNE2, PAX3, PDCD1LG2, BUB1, ADA, BTBD3, ADAM12, TOMM22, EME2, AP2S1, NOS3, SIX1, PPP2R5B, RNF19B, ELL2, CTPS2, ELP1, TRIOBP, DMAP1, ARTN, DPF3, CST9, PTGER4, TGIF1, RASGRP1, CD44, USP15, CHAC2, CD9, FAP, RACGAP1, PBK, CPVL, PRKCQ, MARK1, CAP1, SHOX2, TPD52, PLXNB3, H6PD, LYZL4, JADE1, PTEN, ABCF2, CCL19, JPH2, RELA, NTS, SRSF3, LXN, AJUBA, CAB39, TES, H2BC21, CMTM3, DSP, PPP1R14D, POFUT3, TLR1, KLF5, PTPRE, COX8A, NUDT7, NPAS2, DUSP10, PIK3CG, LYPD1, GPRASP2, MAP6, ATP11C, TTYH1, HMGCR, RPH3A, FBXO32, GCH1, ANKS6, FERMT2, PUM3, NT5E, GSTP1, LMNB1, PPIL1, HCCS, DEFB129, MICAL2, CDK4, RPL5, POLR1A, BST2, SEMA4D, WT1, NME7, ORAI1, DDAH1, NUP160, U2AF2, ABHD14B, NFIA, MOGS, PAQR6, SCNN1G, PDE4DIP, MAP1LC3C, H2AZ2, RAD21, GIMAP2, POLR2I, BCL2

Column: 41467_2024_45902_MOESM10_ESM.xlsx-Tab3_GSEA_GMT_Gene_Set-Unnamed_145
Genes (156): CFAP276, HDC, CAD, MAPK1, MAFB, BCAP31, KIF25, LTBP3, ALK, SLC35A4, STEAP1, RPL6, IMPA2, HDAC5, MFSD12, MTREX, UMPS, MUTYH, PSEN2, YIPF5, AGL, CTNND1, MIDEAS, H3C7, PDGFD, SEPHS1, CACNA1S, P4HA2, RIOK3, ARSF, SAC3D1, HSPA6, GDPD2, TRH, MCC, TRMT10C, VPREB1, TM7SF3, CDCA3, RSRC2, LRRC57, LLGL1, CXCR4, CALCOCO1, HAGHL, GJC1, SCO2, PID1, NUDT4, SNCA, PDE6A, MED24, UBALD2, SERTAD2, TRO, KLHL41, DKK1, POLE, TANC1, ATL2, ZKSCAN3, DOLK, AKR1C2, VMP1, CST9L, RPS20, ENDOD1, BAX, GCNT4, EBF3, NMU, MAGEA10, ASNS, SELENOW, RASA4, FARP1, PIR, CYP1B1, RBMS3, DSG2, DPYD, ELFN2, ATIC, CDK5R1, SET, RNF19B, CALCA, GLRX, MLIP, NYNRIN, CSTF2T, SHISA7, LXN, MARK2, VKORC1, SLC17A3, N4BP2L2, ACAT1, DCUN1D5, KCNC4, PARG, NDUFA3, IL2RG, CNTNAP2, PRRX1, GSG1, MBD1, CDKN1B, NXPH2, LGALS8, PSD, NQO2, MEAK7, TFPI2, MCM7, EEIG2, GRIP1, S100B, LDOC1, BHLHE40, COX5A, NRROS, PTPA, HERPUD2, ANGPTL4, BUB1B, CDK4, FOSL2, STC1, TNIP1, RRP1, DNAJA3, SLC39A4, CHCHD1, RPS29, RPS6KA2, CRTAC1, KCNMA1, SERPINB2, SOX4, BEX3, ERH, ACOX2, TGFBI, TSEN54, TRIM29, HIVEP1, MCTP2, POLR2E, NUDT21, GIMAP8, ARPP19, NPB, NCF2, NEK11, HELLS

Column: 41467_2024_45902_MOESM10_ESM.xlsx-Tab3_GSEA_GMT_Gene_Set-Unnamed_146
Genes (154): CDCA7, SV2B, B3GALNT1, MAPK10, SLC8A1, ARL2BP, SNAI2, DRAM1, PCSK1N, MED18, RPL7, VSIR, CD86, B4GALNT2, CLU, CAMK2N1, NACC2, KCNMB4, KIAA0930, BCL11B, UQCC2, EPSTI1, SCTR, PLBD1, ZNF404, ANLN, KIAA0753, BCL11A, SELP, NPEPL1, HMGB1, TYMS, HLA-DQA1, MAGEL2, TAOK1, GPR176, SLC46A3, HHEX, RTN1, GSPT1, KLHL42, FDXR, NDC80, SQOR, ILF2, BUB3, CSTF3, HGSNAT, REEP2, RNH1, CYP4F8, CLEC1B, SLCO3A1, CUX1, RIPK4, RENBP, PSD3, SNRPA1, DNMBP, DCAF6, MMP7, YPEL2, MARK4, SLC11A2, RPS21, GAS1, ELMO2, TRIP13, NCOA4, DRP2, SLC6A15, MRPS11, MMP17, CALM2, CRYAB, UBXN11, STEAP3, CENPA, MDH1, ZNF93, NASP, PPP2R5C, HSPB7, HERC2, HSPH1, FLVCR2, DENND5A, LGALS9, TUBA4A, NUP43, PREX1, BST2, RNF128, MXRA7, RAB30, IER2, FGD3, NFS1, FCGR2B, HERPUD1, RND3, MAP3K10, STX1A, PSIP1, ATG4B, SLC4A1AP, RBX1, ZNF436, NKX3-1, SIDT2, RASAL2, DDN, PFKFB3, RGL1, HES1, SFT2D2, PPM1A, RHOBTB2, CSTL1, TESC, TSHB, AVL9, ASGR1, PSAT1, PALLD, CHCHD4, BUB1, GLCE, F11R, CDKN1A, GTSE1, KIAA0513, MXD1, CYP4F11, ALG8, MAGEA11, HBEGF, CLCA1, ERBB3, FOSL1, DRAP1, RPL14, FHL2, JARID2, TAF9B, MYOZ3, DNAJC9, COPS5, MYC, EPHA1, FAM3C, DMP1, MAFB, ATF7IP2

Column: 41467_2024_45902_MOESM10_ESM.xlsx-Tab3_GSEA_GMT_Gene_Set-Unnamed_147
Genes (153): KNTC1, CBX8, URB2, S100A4, MRTO4, FHL3, BUD13, SCAP, HEPACAM2, ITM2A, HOXD12, ENDOU, NEDD9, ZNF513, CYP3A7, DCAF7, ABCB4, FHIT, DLK2, GNS, KSR2, VPS45, NPW, COL7A1, SRSF6, SYDE1, KLHL13, LTB, COQ8B, RPL7A, CEACAM4, NUDT11, TGFB3, TNFRSF13B, DSE, HOXC10, CELF2, GLG1, MAPK8IP3, NELL1, APBB2, TAS2R14, AGL, DBF4B, RGS10, CTDSP2, TNFRSF13C, PPP2R1A, PSMB3, MAST1, FBLIM1, AP5Z1, SNX5, FOXP2, CKS2, DST, ANKRD46, MLC1, CT45A2, GDPD3, LEPROTL1, ABCC2, SFSWAP, PPARGC1A, SDC3, LOXL4, ATF7IP, MAPK11, PRKX, SLTM, KCNJ15, BNIP3L, DNM2, GABARAPL2, BRMS1L, MTMR10, SLC39A10, DMRT1, CACNA1F, MYLK, CDKN1B, TAB1, NDUFS6, RNASEL, PCNT, PMVK, WDR4, CLIP3, METTL21A, ATP6V0C, MANSC1, PITPNC1, NASP, UNKL, NT5C3B, C4A, HOMER1, HDAC4, ETF1, ITM2C, FOXJ2, COL18A1, PATZ1, SSBP4, RAD9A, ARL4C, CCDC6, PTGER2, VWA3B, ACOT11, BRWD1, TLE3, CANT1, NT5DC1, CSN2, HOXA5, SDHD, ZNF146, B4GALT1, FNDC3A, MAL2, IL4R, FGF18, E2F2, KANK1, DENND11, CRYL1, ZNF365, SMC3, KISS1, GTF2H2, CAMLG, ANXA13, HMGN4, FN1, ANKS1A, LIMS1, RGMA, SCO1, HIGD1A, ZBTB10, VCAM1, TSPAN12, INCENP, PTK2B, ACD, CTNNAL1, RDH10, ALG12, IL10RA, CHEK1, SELL, GAS1

Column: 41467_2024_45902_MOESM10_ESM.xlsx-Tab3_GSEA_GMT_Gene_Set-Unnamed_148
Genes (151): CNTFR, JAKMIP2, C10orf90, APP, BARD1, LDLR, BUD31, RNASE4, KIF21A, SVIP, GSK3B, NLGN1, LIF, SMC1A, CAV3, CCDC32, NEFL, CTPS1, DPYSL2, ADAMTS5, FSTL1, ANKRD36B, CDH20, THBS1, CDYL, MAPK12, PCDH7, CNBP, ANTXR2, PSMB8, SLFN11, BCL2L11, RPS27, PRKG1, CAPNS1, PSG7, NUSAP1, COLGALT2, PPARA, GTF2I, IFRD1, NKX6-1, SMPX, TPM4, HPRT1, MON1A, DUSP14, ZNF16, PDK4, SFPQ, FBLN1, MAP2K6, NRBP2, DBT, CBS, BIK, LRP8, NQO1, ALMS1, PTK7, HDAC9, H4C12, TCEA1, B3GNT4, SCHIP1, RAC3, RPS6KA5, KIF23, HLA-DQB1, HSPA8, DNAJB4, TMEM273, PLEK2, PTGFR, PLD3, FLNB, GBP3, HRAS, ICA1L, WDR43, AKR1B10, VAV3, RAMP2, ZP4, SLC35D1, DMRTB1, NDUFA7, HADH, PTPRO, CDK1, MCM8, DDR1, HSPA14, MCRS1, DNMT1, MAP1LC3A, GNA13, ZNF71, COA7, KRT13, MTCL1, NCAPG2, FGF20, RPL27, MAOA, SMARCA1, CTNND1, SH3RF1, NAIP, CCDC152, CHML, PLK4, PTTG1, KLK11, TTLL7, SAT1, E2F7, PAX5, RTKN2, MERTK, ZNF875, CDON, EREG, LTBR, CCND1, PRDX1, DNAJB2, ZNF84, SPON2, SMTN, STBD1, BCL2, CDCA8, ADCY2, KIAA1217, MYORG, VIM, ANGPTL1, SDC4, PCLO, TOX2, RPLP0, TCF7, RHBDF1, AAR2, SLC5A6, GMPR2, HAUS4, PCDHB5, LY9, SET

Column: 41467_2024_45902_MOESM10_ESM.xlsx-Tab3_GSEA_GMT_Gene_Set-Unnamed_149
Genes (150): P2RX6, SLC35D4, ADRA1D, EVA1B, EEIG1, ST8SIA4, ZBED5, ZNF395, DUSP3, POFUT3, RAP1B, MRPL55, BYSL, IRS2, BHLHE40, PANX1, TSR1, NARF, CUL4A, MET, PC, KRT15, ARMH4, SLC39A10, ADO, ECT2, RAPGEF3, YAP1, SLC25A5, CKS1B, ATP5PB, RAD50, ECE1, PPP1R2C, PTGIS, SMARCA4, LGALS8, LGALS14, GPC5, OBSL1, RPL37, EMX1, B4GALNT1, TLE2, MOCS2, HORMAD1, CYB5A, F3, MAP2, PYGL, DMRTC2, NBN, CLP1, TPRKB, TIMM10, GCNT2, CD70, NUDT11, PYM1, NQO2, CBX5, EGF, CENPV, HSPA9, PI3, RWDD4, ZDHHC12, SLC17A2, LAT2, CTF1, PPFIA4, CAPZB, RBBP6, NYNRIN, ATP11C, IKZF2, DOLK, TBCD, CDC42BPB, AKAP12, CTSS, KISS1, ARHGAP20, ADGRL4, SYN3, ARHGAP19, LYG1, GTSE1, ANKS6, VEZF1, YWHAB, CSF2, CLIC3, CLEC7A, MAPK13, SIX3, HMGCL, CBR1, NCBP2, GNA14, CHRNB1, PLAU, COL11A1, FLRT3, CT45A5, POP7, EI24, OSER1, NUP205, ATP6AP1, NDUFAF5, NSG1, KLHL2, XRN1, CDCA2, SLC17A5, TOP2A, HERC5, PRELID3B, TCF7, IDS, RHOG, PRKAR1B, SLC4A10, TBXT, RPLP2, USP18, CIB2, QPCT, DKK1, ATP2A2, CATSPERZ, CHN2, QTRT2, PPP2R5C, DCTN4, PCNT, PRMT2, PRDX2, MATN3, DCN, NFKBIA, PDCD4, BMP5, SAT1, ARHGAP42, PITX3, GALNT14, HELB, TMEM131

Column: 41467_2024_45902_MOESM10_ESM.xlsx-Tab3_GSEA_GMT_Gene_Set-Unnamed_150
Genes (142): KRT15, ATOSB, CCPG1, RPS6KA2, AMPD2, PKP1, COX17, HMGB3, TRAK2, PRRX2, USB1, ECSCR, TESC, GLO1, NFE2, CARS1, ARRDC1, PRKAG2, SP110, CT47A11, NSFL1C, PPP1R3C, SLC9A2, HAS1, SLC18A1, LPIN2, CRIP1, SAMD4A, TOB1, RAB26, EVPL, RIGI, SNAP23, LNX1, SLC7A1, CILK1, ARL4A, H4C3, RPN2, DONSON, KPNA3, ZNF135, MRPL55, TCEAL9, GNA13, PDE4B, E2F5, IL36A, OBSCN, KLF2, CCDC88A, FMR1, HAUS2, IL2RB, KIF1B, VPS29, PIPOX, DNER, MEOX1, TRA2B, BCL2L2, ACVR1B, RRBP1, UBE2J1, LRRC4C, PDE2A, MYB, CXCR4, LTN1, CEL, ARSJ, AGT, GJA1, EPHB2, CUL4B, LRRFIP1, HAX1, REEP3, HSBP1, INPP4A, CPT1A, KPTN, H4C12, ARHGAP35, BCL6, SORD, HERC2, ELK3, ARHGAP29, PTGS1, SMARCC2, EXOC8, LHX9, PRKG1, NFE2L1, RRP8, COL12A1, KLF13, GSE1, IFI16, PPP1R21, RARG, LYRM7, NDC1, SDCCAG8, LDHA, LINS1, MUCL3, PRPF31, ACSL3, NEBL, ANKRD10, SOD2, BBX, IL17RD, SERPINB2, RYR3, CCM2, TTK, SREK1IP1, CHRNA5, CSH2, VGLL2, MBL2, GFOD2, PSMC1, VGLL3, KNTC1, THUMPD1, MEGF11, DEPDC1, RBM3, SMARCA5, KIF23, MAPK14, PGRMC2, TRPC6, ZNF248, SLCO4A1, RPRD2, TSHB, NUSAP1

Column: 41467_2024_45902_MOESM10_ESM.xlsx-Tab3_GSEA_GMT_Gene_Set-Unnamed_151
Genes (144): IL13RA2, INPP5K, PC, CAD, OFD1, CYB5R2, ECI1, FAM53C, PTPN13, MT1X, PLEK, SLC6A9, DCUN1D5, DNAJC12, CDV3, PDCD4, LARGE1, P3H4, IL1A, NPM3, COG2, CSE1L, NKAPD1, NTS, CYTH4, FXYD1, MANEA, MAPK8IP2, NFIB, NUP35, CHST4, ZNF207, PEG10, AHCTF1, WSB2, HRK, UBD, IFI27L2, CXADR, BCL7A, EDIL3, DPAGT1, NOX1, TTK, NELL1, HAUS5, IL6R, XRN1, DCUN1D3, AKR1B10, SLC7A2, BMP2, SHISAL1, SMARCC1, HLA-B, NAMPT, TNNT2, SNN, DPRX, KLF2, CASC3, EDN2, SYAP1, CBR3, PRPF40A, CFD, MAPK3, PRTG, MFAP5, TUT7, UBE2O, IGHMBP2, PPP1R2, PTN, IRAG2, DIO3, GPD2, L1CAM, MTX1, MMP7, FXYD6, RARRES2, H4C13, DCN, NBEAL1, ZNF367, NDUFAB1, PPARG, PGM2, MRPL49, SLC1A1, TMEM37, PAN3, FOXN3, NEFM, FEZ1, PMP22, PITX1, HNRNPLL, IFI6, CPED1, KLHL24, NGLY1, SCARB2, RCL1, MACROH2A1, CTCFL, EFCAB7, LZTFL1, F2RL3, AKIRIN2, YBX2, PSEN2, RAD54L2, SLC2A3, DST, TNFAIP3, CMPK2, VAMP3, ECPAS, PHGDH, PEG3, PEA15, MZT2A, RAB11FIP2, CREB1, RPS11, MBOAT1, IGDCC4, RAC2, RPS15, HSF2, FBXO4, NETO2, TFPI2, PSMB4, ADRB3, MINK1, SQLE, PAX4, PTP4A3, TPM4, MIDEAS, KRTAP20-2

Column: 41467_2024_45902_MOESM10_ESM.xlsx-Tab3_GSEA_GMT_Gene_Set-Unnamed_152
Genes (143): ABTB2, PYGM, NUCB1, EXOSC10, PMM1, UTP15, RARS2, SCARB1, CRK, SLC26A2, ERBB2, SMARCC2, SDC1, PRSS23, CENPE, RUFY3, PYCARD, CTRB1, ZNF512, ARAP1, BMPR2, CALML4, MYC, HIVEP2, IL17RD, EDN1, CCNO, MKNK1, NME4, TIMM17B, TBCA, PLXNA1, L1CAM, RAB27B, CORO2A, GMPS, CROT, UTP4, TRIM77, NPL, UBTD2, MAN1A1, OXER1, TEX2, GAS2, OLFM2, LMNB1, CELSR1, DRD3, SIM2, SLC9A6, SYNCRIP, PAICS, PDP2, BTG2, HMGA1, KLF7, ZMYND19, MORF4L2, RPS13, ZNF91, RECK, KLF15, RDH5, MRPL11, PLEK, PRIM1, CREG1, SLC6A2, TUBA4A, MVK, YY1, CTNNA2, HOXA3, E2F2, MARF1, NOPCHAP1, HOXB2, SET, PSMD6, FABP4, LAD1, MRGPRF, LDHA, BOC, CCBE1, IKBIP, RANGAP1, GALNT17, STX11, SLC7A11, NAXE, CUL1, RB1CC1, RCBTB1, FHIP2B, IL13RA1, KIFAP3, DTL, BECN1, RPS24, RCOR2, TRIP6, BAIAP2L1, PDK3, GPR137B, CA9, EME1, SRPX, IFI6, USP1, RFK, ABRAXAS2, MYPN, SORBS3, LAMA1, LPIN1, CIMAP1C, PPP1CC, NIPAL2, MCUB, NDFIP1, HAUS8, PCBP3, IGFBP4, ZMYND10, DUSP4, KNL1, MAPK7, MZT2B, FOLH1, CDK2AP2, CYB5R2, SEPTIN4, PFDN6, GALNT12, RBP1, MDFIC, NR3C2, CENPF, HAUS6, MTAP, TIMP1

Column: 41467_2024_45902_MOESM10_ESM.xlsx-Tab3_GSEA_GMT_Gene_Set-Unnamed_153
Genes (146): FER, AR, IL12A, PBLD, SESN3, SAP30, HAUS7, MBD4, BST1, RRP9, SS18, STAT5A, FXN, PPP4R2, BTN3A2, NCSTN, FSAF1, HSPB1, SMARCD1, FOXD2, P4HA1, WSB1, CDH13, HMG20B, ALG9, CD9, SLITRK2, KLHDC8B, PTH1R, NIPSNAP3A, NHP2, CLEC4G, GULP1, SPSB4, CCAR1, SLC49A3, OLFML2A, PRMT2, EBF1, AURKB, UCHL1, DPY30, RPS14, TUBB2B, STAG1, GALNT10, MORC3, NOM1, ZNRF3, HOXA5, EPM2AIP1, KCNJ10, DTYMK, MPZL2, INPP1, DUT, TECR, L1CAM, PMAIP1, TYSND1, GPR17, FGD2, SMAD6, CEP44, TPD52L1, G0S2, RASSF1, TICRR, CTNNB1, IL13RA1, TM9SF3, APOBEC2, CCL2, FLNC, ALG12, TMPO, TM7SF2, SIPA1L1, FLYWCH2, TUT7, NOL3, GSK3B, EFEMP1, RARA, PSMD14, MTSS1, GPR3, COX7A1, HMGA1, RNF128, MITF, DARS1, NFKBIB, PHLDA3, RARRES1, RRP8, TNFAIP8, IL4R, SHARPIN, CD79A, KIF23, ORC3, CDR2, MAPK8, RTRAF, IDI1, ABCA1, ACVRL1, COPA, MAMSTR, SRGAP2, SGK1, MEST, MAP2, MKNK2, SLC39A11, IFIT5, FGFRL1, HMGA2, DNAJA1, FGGY, SH3BP4, TIA1, MST1R, NMT2, ZNF672, SCARA3, THNSL2, DRGX, CISD1, SLC7A10, DMXL2, PLCE1, WNT9A, SLC25A1, HBB, HSPB7, CDC42EP3, MGST2, KIAA1191, MSLN, LOC102724594, KCNQ5, WDR11, MCTS1, EIF2B3

Column: 41467_2024_45902_MOESM10_ESM.xlsx-Tab3_GSEA_GMT_Gene_Set-Unnamed_154
Genes (139): TBC1D30, NFXL1, PARD6A, CHAF1A, COL13A1, ASB7, COL12A1, MGLL, ASPH, MAP7, SDC2, CIAO1, FZD8, MLANA, NDUFA8, TASOR2, ABTB3, ARAP2, CYFIP1, FYN, TUBB4A, GABRE, ILF2, DDAH2, ZCCHC10, CLNS1A, GULP1, ILF3, SNRPG, OGN, RBM3, RPS6KA6, OSGIN1, MAPK8IP1, CCND3, SLA, FAM107B, SRP9, RPS6KA2, CNTN6, LRP1, ST3GAL1, SEC61B, CDKN1A, NQO1, LIMS2, DCUN1D1, CXorf66, TEX14, FGF1, PLEKHH1, SIVA1, UNC5CL, JAKMIP3, CRYBA4, PCF11, DNAJB9, CENPE, HDAC3, TMSB15A, ADGRA2, TUSC3, CACNA1E, DRC9, SRGN, DAP3, DENND5A, PIK3CG, ETV7, VMA22, RPS15, CLDN3, P4HA2, IL4R, PLAG1, CISD2, PHLPP1, APOD, IFI30, CFL2, IFITM2, IDH3B, CTSH, TEDC1, PCOLCE, CSRNP2, EPB41L4B, PRELID3B, STAT3, EFEMP2, MST1R, KLHL24, NAGS, PPIP5K2, ZNF415, MT1F, LUC7L3, ADAMTS12, RPIA, PKD2L1, DYNC1I2, ITGA6, PTCD3, CDON, DCAF11, HSDL1, P4HB, ARL6IP1, NR2F2, FLNA, RBKS, HNRNPL, AURKA, HIP1, POLA2, PILRB, ARHGAP29, GPR37, HMGCR, ZMAT2, IPO4, TERF1, MRPS12, EEF1E1, MAPK3, MAPK8IP3, GRID2, MAP3K11, DDIT3, DYNLT3, SDC1, KMT5B, DEPDC1, ANKH, SMARCD3, GDF15, GALNT17, DSG2, TRAIP

Column: 41467_2024_45902_MOESM10_ESM.xlsx-Tab3_GSEA_GMT_Gene_Set-Unnamed_155
Genes (147): STAT5A, RCCD1, GNB1L, SLC25A38, IFT74, SH3D19, CBR4, MAT2B, ATAD2, COL13A1, ELL2, DCAF6, BACC1, RASAL2, MYCBP, GM2A, TMEM106C, TCL1A, SEC61B, PALLD, HSF4, PUF60, COX10, C5orf34, PHF19, CTSO, MTIF2, RPS6KA5, PCP2, EXOC5, SERPINF2, HK2, DSG4, CAV2, RPS15A, HMOX1, PPM1D, ST13, CUBN, SOAT1, DPYD, TRIM28, LTA4H, BRCA1, MAPK8IP2, BMERB1, CISD2, CBLN4, MAP4, IQGAP3, HNF4G, MAP3K12, TNFRSF14, SEMA6D, RPL13A, PKP3, CDON, CHRNA3, CX3CR1, NCOA1, SEMA3B, GPR88, TRIM69, ALDH1A1, RIMS2, ITGA5, C7orf57, EFHD2, HIC1, DKK3, CKAP4, MID1, CASP6, DOCK6, IFT22, PCK1, AHR, GATA1, UACA, RTN2, JARID2, TEDC2, ZMYM4, MACROH2A2, ANKRD40, BACE2, ADGRG2, YJU2B, GBP2, MAGEC2, SEC14L2, FBXO42, MUSK, MLLT3, NPDC1, JUP, ELAPOR1, SORL1, CYLC2, NRCAM, ATRX, STK35, IQGAP1, ECD, SYP, EIF4G1, NDUFB8, TRIB1, ANKRD17, AGRN, APLP1, PRNP, TBX15, CYP19A1, HIC2, PCDH9, ITGA2, PHOSPHO2, LAMA4, SIK3, MT1X, PRKCH, HMGCS1, MEF2D, BLNK, SLC25A19, AUTS2, HERPUD1, FGL1, PRMT5, SMARCE1, TH, MC5R, NUDT4, FAM81A, HOXC10, NLGN4X, CCND1, RRM2, AURKA, SLAIN2, VPS50, PICALM, SH3RF1, CA13, SELPLG, ACADS

Column: 41467_2024_45902_MOESM10_ESM.xlsx-Tab3_GSEA_GMT_Gene_Set-Unnamed_156
Genes (144): STK24, IFI35, MRPL49, NPPC, SACK1A, SIGIRR, RHOT1, LDAH, EEF1E1, KLHDC3, NIBAN1, CSTA, CLEC4M, MGLL, GBP2, FZD10, RBM8A, PIP5K1A, KCNJ4, IRAK1, PIK3IP1, RPL22, NFATC3, SLBP, CUL5, SCN3B, DES, PICALM, TRIM64C, DCAF7, GATD3, SKP2, FADD, BTBD3, HIF1A, ENDOD1, XPO6, NAALAD2, BNC1, IRS2, ACOT7, LAMB2, LSAMP, MMP2, PCSK1, RIGI, MEST, RPS17, KDM4C, UPK1A, IGF2BP3, ST3GAL6, NUP188, RSL1D1, GLYR1, PCSK5, MCM3, MBTD1, LRRC20, FGG, DDX39A, SPC25, RDM1, AGXT, SDF2L1, NPR3, OPCML, C16orf86, SRSF3, TNIP3, IKZF3, PRAG1, STEAP3, FLNA, TFAP2E, STAC, RAB7A, CLN6, NUDT5, DIABLO, IZUMO4, ZKSCAN8, ARFGEF3, GFPT2, CXADR, MTHFD2L, ACP5, STOML2, MAPK8IP3, HOMER1, PLAAT2, GMNN, ARHGEF12, ATF3, FOLR3, SKP1, VHL, PILRB, CYP11B1, TENT5C, CCDC86, PRKAA2, TLE5, GPX3, CCDC174, SERPINB5, GABBR2, SERPINH1, NME1, DOCK2, SLC27A6, EPHB3, CCNB2, SHKBP1, DSPP, IFRD1, NEFH, PGAP1, PLAT, POLR2H, SMC1A, KRCC1, MID1, ITPKB, RORA, SEMA6C, H3C12, EEF2, ITGA6, CACNB2, PLAG1, EFNB2, PIK3R3, PSEN2, MIEF1, FLII, WASHC2C, FOXD1, ME3, RPS12, NUP37, MYLK, FMNL1, RUNX2

Column: 41467_2024_45902_MOESM10_ESM.xlsx-Tab3_GSEA_GMT_Gene_Set-Unnamed_157
Genes (147): AGAP1, LAMB2, RTN4RL2, CLN3, GRIA2, PTPRF, PILRB, FABP5, DCP2, C15orf61, PDK1, CDT1, PIF1, ANKRD6, H4C2, CREB3L1, CYGB, THAP12, SPHK1, NEK11, SCARA3, SOX4, ABCA8, CCL16, CLDN3, CCDC47, SHCBP1, MAPK9, RB1CC1, HOMEZ, ISG20L2, SPRY2, HR, GNB1, NFIA, PDE10A, SLAIN1, MFAP5, LTBP1, PKP1, APC, IGFBP6, CETN2, CFLAR, CDH23, RXRG, SMC2, KCNN3, EEF1A1, IFT52, WDR1, OXLD1, AP1M1, FAM168A, ZNF430, CYP11B2, GBP2, HSBP1, KCNAB1, NHERF2, FAM153A, DDX39A, CACYBP, JUNB, ENSA, H3C7, RPL39L, MCF2L, FKBP2, ACAA1, WNT10B, FBXO34, NDE1, RIOK3, DAPK2, CCT5, SAR1A, CXCL2, FOXO3, NUP62CL, C3orf18, NUDT9, RAPGEF6, TXN, MRPS24, G2E3, PHACTR1, EGFR, LAT2, DNMT1, ZMAT3, PAK1, PCYT1A, RNF4, RBMS1, CTSL, LAMC1, ELAVL4, EDEM3, ELF2, SFXN3, HADHB, PBK, SELENOW, EPS8L2, DAPK1, C6orf89, NR4A2, SYN3, HNRNPC, PLAC1, FDXR, MTCL1, UPK2, CNTNAP3, SRSF2, TOX2, HSPA1B, NRN1, C17orf58, THBS1, MUC1, ANPEP, ERC1, DIO3, RINT1, HJURP, DTX2, RPS18, TMEM187, EFTUD2, DZIP3, ESM1, CRAT, MOGAT2, IL27RA, DCAF7, MXD1, GPRC5B, PPP3CA, HAND2, SH3BP5, SGMS1, DYNC1LI2, IL18R1, SFRP1, CAV3

Column: 41467_2024_45902_MOESM10_ESM.xlsx-Tab3_GSEA_GMT_Gene_Set-Unnamed_158
Genes (143): ATP8B1, MARCKS, ZNF177, EHBP1L1, DNA2, GUCY1A1, CALM1, ACADSB, HSD17B2, KLHDC2, ZNF185, ANXA7, RFTN1, PCYT1B, FAM124A, NEK2, POLR3G, MYL10, RASA2, EGR3, HOXA13, MCMDC2, LDOC1, DCAF4, PTHLH, STMN3, TUBB2A, LSP1, KCNH3, SAT1, CALR, GLYR1, IL18RAP, PRRC2B, RHOBTB1, VRK1, KCNC1, PDZD4, COPS5, PHTF2, ZNF34, BACH1, KALRN, B4GALT1, AGO2, JPH1, CCDC59, H4C2, NUDT1, SCARB1, PDLIM7, AKAP12, OAS1, SET, PDE10A, ZFP36, ASCC3, EIF2B1, NUP98, CYP27A1, CCNB1, SLC25A1, SIGIRR, CD80, FNBP1, GRIK2, KIAA1217, ITGB2, ADGRB2, PDGFB, TM4SF1, TRIB3, LAT2, CFL1, S100A2, ARHGDIA, STMN1, DCTD, PKP1, VBP1, RDH11, MNDA, FDXR, RPS19, ASAH2B, SLC52A2, TRAPPC5, XPO1, PRKCA, ERAP1, PIM1, DTYMK, PAM, EN2, RNMT, TTF2, SCG2, PFN2, ITGA5, RUNX2, DUXA, LASP1, MEN1, IRS4, KLHL24, L1CAM, DAPK1, RABL2B, CYP26C1, ABLIM3, CCL8, OCEL1, BMERB1, MT1A, RABGAP1L, CEP85, PARVA, FIBP, ADGB, ZNF766, SLC30A4, NPC1, SMC4, OR10J1, GLI1, MAFB, CLN5, ATXN3, GCNT2, SCRG1, STK24, CDK7, CKAP2, LBH, MAPKAPK2, SKIC3, KCNH2, HOXA1, TOX3, MSLN, TMTC1, FGG, NT5C3B

Column: 41467_2024_45902_MOESM10_ESM.xlsx-Tab3_GSEA_GMT_Gene_Set-Unnamed_159
Genes (145): LRPAP1, SCN5A, WDFY2, TGFBR3, CENATAC, NETO2, TNFAIP8, SLC6A8, NKAIN1, NEK4, CAPN5, GCAT, EEF1D, CDRT4, B3GALT6, FGF1, SRSF1, ANKRD10, NXPE3, MT3, HPS6, MAPKAPK3, STARD7, FOXD4L1, EFCAB3, PBK, NRP2, USP9X, SLC1A3, XRCC6, NCOR2, TUB, WDR4, NEDD9, ABCB9, TGFBR2, SMYD3, CNTN1, NR3C1, GPX4, EIF5, RPS20, MCAM, SULF2, LY6D, ST6GAL1, DAPK1, POLR3A, GDF15, C4BPB, MYL10, NT5M, RXRB, MALL, ST8SIA2, PGPEP1, EXOSC3, SMOC2, PHKG2, RFPL2, ENTPD8, TBC1D30, PLAU, CD36, HAPLN1, JPH4, IL33R, PAX3, PREPL, MTHFS, RPS6KA4, LRRC8C, CXCR4, SLC7A6, GRK5, SMC5, RBFOX1, UVRAG, CAPZA2, GPX3, NDUFAF8, TGFB1I1, BIVM, ILF3, H2BC21, SLC25A3, EIF2B3, RSRP1, CYP2A13, NCF1, ADK, PFAS, TRIB1, MYCN, MESD, PGM2L1, LGALS3BP, CYTH3, IFT20, TEDC1, LDHB, SFRP2, EIF1AY, SF3B3, UBE2I, AP1M2, HSPB2, PLK2, PAX6, FCN3, BLCAP, NTN4, PDLIM3, PPARG, CLN6, IL4R, ASXL1, SERPING1, ANGPT1, GIMAP4, IL12B, IQCH, ZFHX4, MDM2, IWS1, DCTN4, MRAP2, KISS1, LAMB2, GLI1, IFT74, ZIC1, PRSS23, EHMT2, TRIM2, RIDA, ASS1, TMEM245, RBM25, HRAS, NSMAF, PTGER2, HNRNPD, NRG1, ST8SIA6

Column: 41467_2024_45902_MOESM10_ESM.xlsx-Tab3_GSEA_GMT_Gene_Set-Unnamed_160
Genes (145): RBM39, MXD1, KPNA6, CDX2, SMC6, RPS24, PTPRZ1, SLC25A5, GNRH2, FN1, KIFAP3, IL4R, DAD1, DAAM1, CD9, PDGFA, TXNIP, PFN2, DCTN5, MGAT5, SLC22A2, SMC1A, ZNF738, ASRGL1, LONRF2, VAT1L, STRN, RHOD, UPK3B, RPS19, FAM171A1, POGLUT1, SRRT, BHLHE41, PIK3R1, LONP2, PGAP6, ATP5F1A, UBC, TFAP2B, PGF, MYL2, SCG5, KCNN2, OTUB2, SFRP4, TMEM109, EZH2, CXXC1, SHCBP1, OAT, SLC5A5, TYRP1, AQP3, NPC1, AHNAK, GADD45G, MKNK2, DRC11, IRF4, SLC38A1, RGS2, CYP2C19, IQSEC2, EPOP, NAA10, ARHGEF10, PRPS1, GRP, ORC5, CANX, PTPRK, KNL1, ACTR6, BNIP3, PKP2, DLG5, MRPS30, POSTN, CUEDC1, SUSD6, CRYZL1, TEC, PLCD3, CCDC86, PLA1A, SLC1A5, ETF1, EIF2B5, KRT17, PIAS1, DNAJB1, ATG2A, PLA2G2A, EGR4, RPUSD3, PDZD2, NCF2, NUDT7, BCL2L1, MED21, MX1, EPHA5, RIN3, JAG1, IL2RG, MLLT11, SAC3D1, HSD17B11, TNFSF10, HYAL3, MCM5, NEK6, POR, SERPINB3, SLC25A3, SMAD3, TUBB6, GDPD1, MORC4, MGA, CCNL1, MAPKAPK5, SNX2, PNN, RPL31, ZNF207, SLC2A5, ZCCHC24, RPAIN, MEIS2, ELFN1, LIMA1, HSPBP1, PMS2, MTAP, GSTM1, SEMA3F, CEP350, KDM8, AJM1, SC5D, CMC1, DNMBP, REEP1

Column: 41467_2024_45902_MOESM10_ESM.xlsx-Tab3_GSEA_GMT_Gene_Set-Unnamed_161
Genes (142): TCEA2, CCNA1, GYG2, IFFO1, FZD5, TRIM58, AUTS2, MYH9, MRPL9, JUNB, PMEPA1, SCNN1A, LMAN2, SOX10, PTGIR, NEFM, RCN2, ANKRD13A, CDC20, APLNR, GPT2, PIDD1, ZNF23, ATP1B1, CPNE8, SLC39A14, TYRP1, UBE2F, PLEKHA2, ACTN4, CDC42EP2, UBE2I, MYCL, SAV1, PIP, RAD23A, HMG20B, CD82, ARL3, ODF2, KATNIP, HSPA4L, STXBP5, SLC25A6, SHANK2, SMPDL3A, TSPAN14, GCLC, MYL9, TMEM47, NLK, SS18, TBR1, SAT2, KCTD9, ANOS1, RUVBL2, IRF8, GJB3, SHCBP1, INPP5F, LPL, KLF3, SAP30L, TLR3, C19orf25, NRBF2, TFCP2, LGALS1, PKIB, GPR19, SP100, GAS7, MMP25, PCK2, ASF1A, ABCB6, CHAC1, KATNBL1, RIGI, ARHGDIB, DNAJC22, CYP4A22, RALGPS2, NUPR1, SLC9D1, RPS26, EXOSC2, NDUFB6, CASP8AP2, YJU2, SULF2, DOHH, DCX, MFGE8, CKB, TFRC, LIN52, ADAMTS17, HNF1B, LAMTOR3, EIF4A2, SAP30, PITPNB, FBXL6, NPNT, RASL12, SEPTIN9, FUT4, RECK, DAPK1, ENTHD1, GFPT2, CNOT7, RNF144B, GABRA2, GIMAP5, TMPRSS15, CD52, SRPX, CXCR6, IL32, IFRD2, ELK3, USP11, SNRPA1, IDI2, CCND1, MYO1E, YOD1, PHKG2, CELA2B, ST6GAL1, LIMCH1, TONSL, SCFD2, POLG, EIF2S1, MT1F, MARK2, PLAC8, ATP8B4

Column: 41467_2024_45902_MOESM10_ESM.xlsx-Tab3_GSEA_GMT_Gene_Set-Unnamed_162
Genes (150): GUCY2D, PSMB8, SH3GLB1, CDC42EP1, USF1, ITGB8, NSMAF, EID1, EXOSC8, SATB1, PAX6, OLFML2B, TMEM158, LIG1, EFNA1, SMG9, KATNA1, LRR1, SH2B1, CREB3L2, BHMT2, FAM171B, EVX1, DEF8, MAF1, PRORP, ZCCHC7, SAP30, PACS1, LONRF3, SCRT2, PIGR, FHL2, TCF7L2, LUM, CAV1, EIF2S2, ACSBG1, ARMC5, MYLK, NRP1, RPS6KA2, VEGFC, MYCL, KBTBD12, RGS4, PUS10, CFAP91, CSF1R, RCCD1, SNN, MLXIPL, ALPL, MYL2, MAGEC2, PIK3IP1, ATP9A, TEX261, UBR7, COL5A1, ISG15, IL5RA, SPATS2L, PCLAF, GFPT2, RXRG, MAD2L1, MUSTN1, MYO5A, CORO2B, HMCN1, DEFB1, SPRY1, B3GNT5, SQLE, ELL2, JARID2, USP18, SLC12A8, NXPH4, SEZ6L2, TMEM109, ERF, PCP4, ADAP1, LITAF, PLEKHG4, RACK1, ACTA2, SLC25A27, MAPT, CCRL2, TCERG1, MAT1A, TIMP2, STAR, PCDH9, PLPP3, NOP16, DCN, ETFB, TNS3, BCL2, TNP2, CYP4F8, PKD2, CCSAP, HSPG2, SLC38A1, INO80B, MORC4, POLE3, CHN2, ZNF404, TCEA1, SLC39A6, PPIF, ZAP70, SLC39A4, ANK2, TIMM29, TLX2, SLC25A28, RPS18, SLC5A3, CDC7, DCT, LMNA, KCNK2, ZNF771, BMP1, RIPOR1, RPS27A, MRAS, RELN, ROCK1, SUB1, RETSAT, S1PR3, SFN, COMMD8, CCNA2, RNF182, LMO2, CTSO, BDH2, CEP68, PHLDA2, TLR10, SCARB1

Column: 41467_2024_45902_MOESM10_ESM.xlsx-Tab3_GSEA_GMT_Gene_Set-Unnamed_163
Genes (147): ORC1, RYR3, AVPR1A, EIF2S3, SPSB1, SCYL1, LPAR3, OSTN, P2RX4, TMEM43, SPEN, PAM, GMPPA, IL27RA, FOXF1, RPS3, MAFG, TSPAN13, TRO, ATRX, MAP2K3, MAX, IGF2R, PHTF1, SMAD2, PANK1, POLD2, CD276, DDI2, KRT80, POPDC3, MLLT6, CNOT9, KALRN, CYP7A1, MEFV, ASIC2, HNRNPD, ZFTA, LIX1, CIP2A, TNFRSF10C, CNR1, ALMS1, RAB15, ADAM10, SMARCD1, C19orf53, MACO1, CLIP2, IQSEC1, NT5DC2, VAPA, SLC43A3, BMP7, GDF11, CACNG1, DCAKD, CFB, SLC9A1, G6PD, LOXL4, MTRR, ABCA5, PXN, ITGA10, CDH9, KDM6B, KIAA0232, CCNF, ZNF841, ZMIZ1, FKBP5, RANBP9, IPCEF1, SLC25A12, RNF207, BAHCC1, SLC6A7, DHCR24, LMO2, PPM1D, MNT, MLH1, FERMT2, RPL10A, SCLY, ADGRL4, CD44, PIGO, GUCY1A1, NAP1L4, HTRA3, PLGLB1, TXN, CHMP3, PICALM, FGFBP1, ALKBH2, GLRX, TMSB10, F13B, PSTPIP2, MAMDC2, DHRS3, SUFU, CAV2, MYL4, KIZ, BMP1, SFXN5, GFPT2, METTL4, CDH6, MCAT, FLVCR2, SPIB, CSGALNACT1, VWA5A, RAD18, TRAM2, MYBPC3, MND1, WBP4, HBEGF, GPC4, GRK3, DENND1A, SLC2A12, ATG4B, ST14, CABP2, VLDLR, KRAS, HSPA1A, SMYD1, MYLK, CLTRN, NUMA1, NRP2, CHST8, CAVIN1, COPS3, NT5E, CASP8, CDH1, CA1

Column: 41467_2024_45902_MOESM10_ESM.xlsx-Tab3_GSEA_GMT_Gene_Set-Unnamed_164
Genes (147): THBD, TIMM50, BTN3A2, SEPHS1, SNN, SEMA3F, FABP2, SCARB1, SUSD4, CACNG4, TG, NUP107, OPRK1, SRRT, SAT1, HAPLN1, PADI1, EPHB3, SNCAIP, MECOM, ADCY7, TCF12, SPHK2, ST14, MOCS2, BIRC5, PSMC2, SH3PXD2A, UBL4A, TSC22D1, GNPTAB, TUBA1A, HUNK, ROR1, WDR37, CDC42, LTBP1, SREK1, COBL, SORCS2, LPCAT1, LRFN5, BPNT1, RPS3A, RPL11, PSMB8, TK2, SPON1, CDIN1, ITGA7, TMSB15A, H2AZ1, CAD, MYH1, IQSEC1, LIPA, DDC, COPS8, NTRK1, SSR3, PCDH7, CCNH, SCYL1, ADGRG6, ITPRIP, E2F1, MRPL19, GAS6, IQCE, RABAC1, EMILIN1, ACKR3, AGAP3, RRP7A, FDFT1, ZNF282, TMPO, MYOM2, RACGAP1, COX4I1, TMEM178A, KCNS3, EFHD2, SCARB2, B3GNT9, MTUS1, CANX, PTCD2, C1D, IFT81, FOXF2, PAK3, BHLHE22, CACNB4, SAMD8, HSPD1, RHEB, MYOM3, MYBL2, DLG5, CBR3, GMNN, APOBEC3F, CCNB1, ZNF239, LSM5, FKBP6, COL5A2, GGNBP2, E2F4, MAOA, FRYL, RSBN1, CLGN, EXTL3, EIF3A, DENND2A, DAZ1, HLA-DRB4, FZD7, FHL1, SLC2A5, TOMM40, ALDH1A2, KIAA1586, OVCH2, METTL5, PACS2, PPP1R12A, ZBTB10, PLK2, JMJD7-PLA2G4B, HLA-DPB1, DENND1C, C3orf52, PLAAT3, TCHH, PTH2, STAT3, POLA2, GADD45A, ACER3, NCOA4, ECM2, LMO3, HDAC9, NREP

Column: 41467_2024_45902_MOESM10_ESM.xlsx-Tab3_GSEA_GMT_Gene_Set-Unnamed_165
Genes (139): PAM, GARIN4, SSR2, APOBEC3F, GAB2, PLAUR, IDH1, TMSB4X, CCNL1, LRRFIP1, CYP26B1, GFUS, PDZRN4, MOK, APOBEC3C, PDCD2, TXLNB, XPNPEP1, ALG10, WDR62, COPS8, SDR42E1, MAGED2, SOST, SH3BGR, DCT, NPC1L1, SS18, PARP3, DDX60L, TEAD1, IGFBP2, PLOD2, SLIT2, LMO7, MYOM3, VIPR2, SYNE2, HMOX1, F13A1, CHI3L1, COL15A1, SYTL2, TBCD, ANG, KIF14, LPGAT1, RFC3, PPP3CA, IRAK1, AIRIM, ORC2, GTF2IRD1, C22orf31, MEF2C, SLIT3, GSTA1, CCNK, COQ3, PNMA2, CRACD, ST18, DCSTAMP, HIRA, LRRFIP2, SDHAF1, FOS, LRP6, ITPKA, AMBRA1, ENG, PSPH, SSPN, NDC80, CXCL5, G3BP1, DHRS1, ADAP2, ADAM15, SRP14, IGFLR1, NT5E, SNAI2, PGLS, IRF1, MROH2A, B4GALT5, AGMAT, SEMA7A, EIF3B, BCL6, RPL14, AKTIP, PLAT, KANK2, UBE2Q1, LBR, DNM2, MOB3B, PPIF, COL1A1, PTPRD, RPS5, GDE1, TXK, NXT2, HDAC3, NUAK2, MAP2K6, DAZ2, GLB1L2, HEATR1, WHRN, SOSTDC1, RND3, NFKBIZ, TMT1A, RAD51D, GSX2, RNASEH2A, BBIP1, NALF2, GCAT, IER5L, CRAT, GSG1, PTPN9, RPL31, MCM2, EXO1, CALD1, ADAMTS14, MRPL34, RPF2, SPTAN1, KIF22, CBS, RPL12, AIMP2

Column: 41467_2024_45902_MOESM10_ESM.xlsx-Tab3_GSEA_GMT_Gene_Set-Unnamed_166
Genes (143): PRIMPOL, GEMIN2, NTS, MLX, STEAP1, LIG4, DNAJC9, KCNT2, ARPC1B, MAPT, IFT57, NSD3, NAGPA, PARM1, PFN2, ZNF385A, LRBA, METTL3, KLK6, TTN, PLP2, NOP56, IP6K3, SORBS3, PLD3, FOLH1, IL32, TMX4, PLK1, KALRN, ROBO4, ESM1, SLC6A9, ZCCHC7, GRP, NPIPB15, KIF18B, MYO9B, RPS6, SEC14L1, ISCA1, OXSR1, TANK, VCP, CAMKV, IRS1, PPP1R7, KLHDC2, PCBP3, TFAP2B, CAPN9, HOXC11, NEURL1B, DAZ3, HDAC5, ZNF184, SNX9, LRPAP1, MRPL42, ALG2, TNK2, DCTN2, GARIN3, FOLR1, XK, NMT1, CCP110, PARVA, MECP2, DCC, ORC6, FSAF1, NRP1, MIF, CEP164, TEX2, MAP6, IDE, CCNK, SEPTIN3, PRDM4, ADCY4, SLC44A2, SYT11, EFEMP2, TGFBI, GJA1, VTA1, MKNK1, ASS1, DDOST, POR, EIF3C, TGM2, RNF169, PXDN, TLK1, MCM4, PLK2, IFT140, ARF3, SIK1, NAT1, HES1, LRP5, E2F8, TP53, GDPD3, INPP1, PVR, IL21R, GPR87, DYRK2, RRM2, SVIL, NNT, ADRB1, IRF8, HIF1A, DHRS11, UNC119, IFFO2, EPAS1, ZBED11, MFAP5, GINM1, PIH1D1, SAPCD2, ANKRD23, EPHA2, SOX12, TMEM131L, ATP1B1, LRP8, PDGFRA, PCDHB11, NNMT, HOXA2, UCP1, CORO7, DPYSL3, RPL14, CBLN1

Column: 41467_2024_45902_MOESM10_ESM.xlsx-Tab3_GSEA_GMT_Gene_Set-Unnamed_167
Genes (145): SMIM29, EIF3D, IGFBP7, NF1, MMP14, SYNCRIP, PPM1E, CD59, PAQR5, DIDO1, TFRC, AKR1C2, GNA15, HSCB, SPATS2L, IGF2BP1, PCSK1N, NKAIN4, CLCF1, IRS2, MKNK2, ZNF577, NOVA1, JUNB, CFAP95, ITGA2B, DUS1L, NNT, TCF7L1, MYO5B, PSMD12, RHBDL1, DCN, HIVEP3, CCDC186, TUBA1A, CCT2, TNFAIP6, RPL15, CCDC117, AOAH, FAN1, GBA1, ZNF468, TOPORS, SOCS6, TAOK2, PTPRC, SEZ6L, ZWINT, GNG11, PAK1, H1-10, TNFRSF10D, MORC1, GARIN6, DAZ4, PPP1R15A, PSMA6, MARVELD1, SFSWAP, TRIM45, LIPG, CDYL, ZCWPW1, SPRED1, C1QBP, CXCR3, PPIB, NUAK1, CENPC, GRK5, GAP43, PLAC8, PICK1, MGST3, METAP1, PGPEP1, MRRF, ORC5, SOX9, TFAP4, PRDX3, TJP1, SOBP, KCNC1, MTMR7, L1CAM, ZMYM2, HNRNPU, PPCDC, DNAJB9, SPI1, NCKAP1L, EPHA2, SERINC5, ZNF43, KLF10, KIF20B, KHDRBS1, RHBDF2, WRN, WDR7, B4GALT4, APOC1, GCNT2, CREM, MKX, GPR107, FMR1, FGF2, SIT1, TMEM158, PRRC2B, LPP, NELL1, PNPLA8, MCM7, ELOC, KMT5A, GAL3ST1, AGAP1, CCNF, PLK2, TYR, PNISR, CEP120, CTBP1, LRRC7, MACROH2A1, H2AC6, AKR1C1, PC, DDX60, CD1B, STAM, MRPL35, DHRS2, MAN1A2, RPS7, WAS, JPH2, DGCR6, SCG2, INKA2
